Paper: PMC8663782 (part 9 of 13)
Source: Rummagene, which extracts columns of genes from supplementary tables. Genes are given as human symbols even where the study used another organism, and not in the table's order.

Column: jciinsight-6-152288-s099.xlsx-neut_-_COVID_vs_fluA-Unnamed_20
Caption: Supplemental data set 3
Genes (1780): DNMBP, TENT2, SLC12A6, ACTR3, ARID5A, C9orf72, MLLT6, CHD2, FLOT1, PAG1, CNEP1R1, KRAS, ECE1, INTS6, PPFIBP2, CHFR, GCA, ETV6, SORT1, UBE2J1, NINJ2, FPR2, LY75, SLC26A6, CD55, CLASP1, LMBR1L, USP3, UBE2R2, GOLGB1, PPP1R10, FYB1, RUFY1, RSRP1, ZXDC, EVI2B, ZC3H13, TUG1, TET2, CD47, NCOA2, RAPGEF1, PSMB3, CARD16, SH3BP2, RARA, SYTL3, CORO2A, FGFR1OP2, FCGRT, SLC11A1, B3GNT5, AKTIP, CCDC186, NBEAL2, MRFAP1, PLEC, SRRM2, USP4, GCC2, PLXDC2, FKBP5, SEMA4B, CYTIP, CMIP, CTSD, LMOD3, SEC16A, ACIN1, BTG2, C18orf32, DEDD, GLA, MCTP1, SPINK1, TBL1X, GMPR2, UPF1, CTR9, HRH2, FOSB, NDRG1, CFLAR, PXK, CTDP1, TACC3, MT-ND4, TSEN34, PPP1R2, GRINA, GIMAP4, YPEL3, IFNGR1, TPST2, LARP1, TOR1AIP1, MT-CYB, ARAF, TBC1D8, SEL1L, GAPVD1, NCF2, CEP170, MNMIP1, ULK1, LMBRD1, UBC, TNIP1, SECISBP2, KRT19, DGAT2, TMEM59, PCF11, RTN3, GIGYF2, MAP1LC3B, B3GNT8, PIK3IP1, SRSF5, BMAL1, AKAP17A, BRD4, OSBPL9, CELF1, WSB2, NSD3, KIF21B, PER1, NFE2L2, GDE1, MEFV, DIDO1, FBRS, TPT1, CDC42EP3, SELENOF, AGO3, H2BC21, MTMR3, ALPK1, BRD2, PPP4C, DAPK3, DGKH, AKIRIN1, CCL3, IQSEC1, LAPTM4A, RANBP2, SPECC1L, SMURF2, DICER1, CCNT2, SMC5, CNOT4, TRANK1, MED25, MSL2, ACAT2, PTAFR, MAP3K1, PTEN, EIF4G1, VPS8, SAT1, OGFRL1, CHKA, HDAC4, ALOX5AP, LPGAT1, GATAD2A, STX6, RGS14, PABPC1, ACSL4, TXN, RBM7, CARD8, CLEC12A, SLC66A1, ERLIN1, SAMSN1, EVI2A, PLXNC1, UQCRC2, DNAH17, SLMAP, RAB2A, CHST15, VAT1, SLC44A2, EIF4G3, NECTIN2, SBF2, PTBP3, CCNL2, WDR82, PRP4K, MUC21, VNN1, SEMA4D, GNAI3, DOCK4, SSH1, R3HDM4, ZMYND8, SIPA1L2, TTPAL, UTY, SSR2, HEBP2, LRP10, CUL4B, FNDC3A, CRNKL1, TUBA1A, KDM3B, GBP4, PSCA, FAM32A, SARAF, HNRNPUL1, INPP4A, SPCS2, EGLN1, HMGB1, TOX4, CREBRF, ASPH, SLC16A5, NFE2, ZC3H7A, ARHGAP9, STAG1, TRAF1, SPEN, ACBD3, ZSWIM6, MIMS1, ITIH5, SF3B2, PBXIP1, OSBPL11, PIK3CB, KIDINS220, CAPZA2, KMT2B, PGS1, TCEA1, TM9SF2, ANXA11, ADAM9, CHMP4B, ERAP1, PDCD6IP, RSBN1, CKS2, SFI1, SEMA4A, SGPP2, MOSPD2, CISH, MX1, SUPT4H1, ANKHD1, DAAM2, CAMKK1, ANPEP, CAP1, TREML2, ATXN1, ICAM3, SMCO4, FOS, TLR4, RNF24, CASS4, YIPF3, EMC3, TEP1, PNRC1, BLOC1S2, IPPK, OPTN, DNTTIP1, DNAJB1, ZNF331, PDLIM7, CYRIA, ZBED6, NR4A2, LYZ, N4BP1, PCM1, PRKDC, CFD, AVL9, AUH, NEDD9, TRIP12, MSN, PRKCZ, CMTM3, DCP2, TMEM70, ZNF638, C3orf62, GRK5, TMEM170B, PPM1A, ETV3, TBC1D14, SYK, CREG1, BNIP2, PTPN1, ARL6IP1, LGALSL, GGA3, RBM39, BACH1, STAT6, PCBP1, EDEM1, KDM5B, HNRNPA2B1, CTNNB1, GNB2, RAC1, CXCR2, MOB3C, GRN, KLHL18, RNF149, STAM2, RNF166, GNG5, EFCAB14, LTB4R, IL1R2, ERRFI1, MFF, ABRAXAS2, IFIH1, SCEL, DNAJC5, ZNF516, TOP1, STX7, ADAM8, OSM, SLPI, LDHA, RAB27A, SLC45A4, PPP1R9B, GOLGA4, KIAA0232, BRWD3, GTF2H1, SETX, HBP1, UBE2D3, TRAF3IP3, PHC2, ACBD5, TLR2, FIP1L1, SLBP, TRIM56, HSP90AA1, CKLF-CMTM1, TMBIM4, CHSY1, ZFAND5, KCNE3, GIGYF1, NFIL3, NSUN5, SHISAL2A, ST6GALNAC3, YWHAH, HSD17B12, DDX6, EIF1AY, REM2, ZNF207, KIAA0513, KIAA0040, APBB1IP, FRAT2, GPBP1L1, GABARAP, BAZ2B, PPP1R12C, PHF20, KATNBL1, TGFBR1, HNRNPC, TIAL1, SATB1, MAST3, AZI2, CORO1A, USP9X, TMEM87A, XPC, NCOA3, MAP2K4, KLF6, TBC1D7, CCDC174, TAOK3, EP300, PHF23, CERS2, CSTB, WDR45, TCF20, MOB1A, BTN2A1, P2RY8, ENSA, STAG2, HILPDA, IL17RD, PLAU, DIP2B, ICAM1, MT-CO1, WIPF2, ATP13A3, TMF1, NAB2, SAV1, BTG1, DEF6, GNS, VDR, TNFSF14, GGNBP2, ACTG1, CHST11, MANSC1, OS9, IFITM10, UBASH3B, SERPINB1, HEXB, BCKDK, DDX60L, NFE2L1, WIPI2, NEK7, MSL1, ZNFX1, KDM7A, LMTK1, PFDN5, MFN2, ATF6, KIF5B, SNRNP200, PAPSS1, ATP11B, FBXO34, VPS4B, CIAO1, SENP2, BCAP31, FOXO3, FEM1C, MTMR10, SAFB, UBALD2, WDR26, CKLF, MFSD1, MTF1, MCL1, RAB3GAP2, FLII, STK40, TAP1, NOL4L, CHMP1B, ADGRG3, MT-ND4L, MFSD11, PLEKHO2, IGFLR1, NATD1, VAPA, APOL6, UVRAG, DOK3, TAF7, CCL4L2, SERINC3, FHIP2A, CMTM6, CD48, GRB2, EIF4A2, SHOC2, MYO1F, HSPA5, PSME4, KDELR2, KIF1B, ZNF592, RAP2C, USP8, DERL2, RLIM, FERMT3, CHD9, DNAJA2, PPP1CB, PPCDC, ATP6V1D, TMT1B, PLAUR, DUSP1, TBL1XR1, TEPSIN, TMTC1, USP22, PTGS2, KLHL2, MAPKAPK2, SNN, TMEM259, GOLGA2, MAP3K3, STAT5B, RBKS, ANKZF1, SLC9A4, RHOA, CIRBP, IL6R, MAPK1, TPD52L2, JOSD1, CRK, MYH9, ABHD16A, HNRNPH3, DCAF8, NSFL1C, ZFYVE16, SMG1, RRM2B, LONRF3, ASAH1, TBCC, MAP7D1, IL33R, SLAMF7, PPP3CA, SUGP2, RC3H1, ATP6AP1, PTPRJ, LATS2, ZDHHC20, GATAD2B, VCPIP1, ITGA5, IFI27, OSBPL2, TLK2, BAG5, HMGN4, IL10RB, AGO2, SSU72, NIPBL, NCBP3, SAP130, TBXAS1, GAA, COPA, PPP2R2A, SLC38A2, TRABD, HECA, ATP2C2, CHD7, RNASET2, BSG, MLLT1, IGSF6, CATIP, DDX42, ARID4A, TAOK1, ELL2, S100A12, PLEKHM1, RGL2, FYRD1, CHPF2, CPT1A, HK2, PDK3, CCR3, EEF1D, ADIPOR1, DAD1, TAGAP, SVIL, HERPUD1, DNAJC25-GNG10, PDGFA, GNAI2, CD63, WASF2, TACC1, TRAPPC5, CSTA, CCNH, NRBF2, OASL, SZT2, GRB10, ADORA2A, MYSM1, FUS, ZFP36, C6orf89, CORO1C, AP1S2, POR, SDE2, KCTD12, BICRAL, HS2ST1, AQP9, PDE7A, IPMK, PELI1, VPS13D, CEBPD, BOD1L1, JUN, ANKRD11, PELI2, FCER1G, RALGAPB, MATR3, APOBEC3B, TNFRSF1A, BATF2, ARHGAP26, SLC23A2, RPS9, SCAF11, COX7A2L, MAPK13, GPCPD1, CHIC2, MYLIP, NRDC, MIDEAS, TMEM123, ZNF106, RB1CC1, HECTD1, TUBA4A, TGFB1, PGK1, PIAS1, TMEM154, RNF135, VAMP1, ZZEF1, PSMA1, CDC123, NCF1, GMIP, GABARAPL1, SELPLG, CCDC69, GLG1, GSTO1, NAIP, SYAP1, HDAC5, AHCTF1, HBB, G3BP2, AMD1, PRKAB1, UNC93B1, FTSJ3, NOP10, TXNDC11, TNFAIP6, MKNK1, RUBCNL, ABCG1, SIRPD, MFNG, ROCK1, NIPA2, GADD45B, STK24, UBXN4, CTDSP1, SLC16A6, BAG6, PHF5A, TAB2, ZCCHC14, PTGES3, TCIRG1, RASGRP2, ADGRE5, GOLGA3, CNBP, PKM, TES, RBM47, MOB3A, HNRNPH1, CHD4, MCEMP1, CNOT8, TNKS2, KDM6A, LCOR, PNKD, CNPPD1, TRIM33, CTCF, TUT7, CYBA, MACF1, TSHZ1, RAP1B, NEU1, RAD21, SREK1, USF2, MARK2, SFSWAP, PTP4A2, TNFRSF10C, ATP5F1B, AKNA, RAB11FIP4, YTHDC1, ARAP1, ACSL5, ARFGEF2, PDCD4, RAB5IF, OSBPL8, FHOD1, USP34, RPS12, PITRM1, CXCR1, NOTCH1, HSPA4, ZBTB7A, H3-3A, PSMD7, SOCS4, LONRF1, RAB20, PHF20L1, EIF4H, HLA-A, C11orf68, TGIF2-RAB5IF, ZDHHC18, ZNF319, NDST2, MAN1A1, RBPJ, CD93, IGF2R, NUMB, SETD2, PIK3CG, C3AR1, CLEC2B, RSBN1L, MDM2, HNRNPK, GLIPR2, ATG16L2, ZBED1, FBXO33, RPS6KA3, PPP1R18, DENND3, MARF1, ATP2A2, DHX9, CD74, BPGM, RALGDS, VEZF1, ATP2A3, EIF5, THOC2, ABI1, OFD1, ZKSCAN1, HS3ST1, ACOX1, YPEL5, ADAR, HAL, OAS1, RAB33B, HNRNPM, PGD, FOLR3, QKI, APPL2, CEBPB, RAVER2, CHD3, KDM5A, PMPCA, VCP, ZBTB43, UBE2B, ZNF316, TMEM43, RSF1, ARL6IP5, SPTLC2, USP15, METTL23, GLUL, QRICH1, MAP3K2, STK10, SLC9D1, SIRPA, CEP85L, STEAP4, CLEC4E, PHF3, ABTB1, SLC66A2, TSPAN14, CIB1, PICALM, ACADVL, UBTD2, LYST, ELL, DSC2, SKI, DOCK5, CPEB4, LAMP1, PSTPIP1, CHD8, NFAT5, EXOSC4, GLT1D1, RBMS1, F2RL1, LDLRAD4, ADNP, RTF1, SNX13, NARF, SUN2, IDS, SPRR3, DGKD, IL1R1, IFIT2, EWSR1, SEMG2, PPP2R5C, AGO4, SLC35F5, ASH1L, PNPLA8, LILRB2, ITSN2, SLC25A3, MAFB, UBN2, TIA1, BLTP1, TFEB, PSAP, FAM120AOS, VEGFA, RBM3, CCNK, HYCC2, CTSB, TSC22D4, HSP90AB1, FASTKD5, FTL, DGKZ, EIF4A3, CXCL2, ANKRD17, CTBP2, TNFRSF1B, GAB3, VMP1, IL1B, CANT1, NFKBIZ, FGD4, TALDO1, ABR, STK4, CASP1, SWAP70, CD83, ALOX5, ATOSB, LCMT1, SLC6A6, SLC15A3, ANXA5, NXF1, RPGR, PURB, WSB1, HS3ST3B1, RNF111, DDX3Y, MEF2D, TRIB1, POU2F1, GTF2I, HSBP1L1, MR1, CHD1, BMP2K, ZNF217, TFE3, JMJD1C, PTPN12, PHIP, TLE3, DIAPH1, KBTBD2, CD274, SPG11, FKBP1A, HLA-F, SLC36A4, RAPGEF2, PROK2, LEPROT, CEP95, FOSL2, UBR2, EMILIN2, USP10, AKAP13, TRAPPC8, RCOR1, COX5B, PTPN6, PITPNA, CBX3, JMJD6, MTHFR, EDEM3, SSH2, SIPA1L1, KYNU, COX4I1, INKA2, MPP1, SLC25A37, HLA-E, RASAL3, SLC43A3, RNF19B, TRPM2, PTPRC, UPF2, CORO7, PPP2CB, FAM120A, KCTD20, NABP1, ASPRV1, IFITM3, INAFM2, CACUL1, CCDC71L, PRKAR1A, RANBP9, IRS2, MXD1, CYB5R4, TNFSF10, LY96, PTTG1IP, RALB, CACNA1E, PCNX1, ATP6V0B, SRSF4, SYF2, NAA50, ZC3H11A, SRGN, C1orf56, ORAI2, SPAG9, MBOAT7, ARHGEF2, GMCL1, RNF13, PGGHG, RBBP5, PNPT1, PCMTD1, SMIM15, GAPT, CAB39, SAP30, SLC40A1, RNF130, KIFC3, TRIM25, CTBP1, MGA, ZBTB16, SIRPB1, PTAR1, APLP2, SLC22A4, IL1RN, GJB2, PREX1, ERGIC1, CEP350, CES1, DAZAP2, KDELR3, EFR3A, CNN2, HERPUD2, PPP1R3B, HCLS1, IL3RA, TNFSF8, DR1, NEMF, ARL11, ARL5B, NUP153, STK17B, KLF4, SH2D3C, CDC5L, PLCG2, APOBR, LARP4B, LPIN2, HCAR2, LY6E, ENTPD4, SNX18, MAP2K1, CLDND1, IER5, RBM33, N4BP2, LMO7, MTMR6, SLA, TNRC6B, KHNYN, DTX2, SLC22A15, HEXIM1, LPP, B4GALT1, RNF145, GJB6, ZMAT3, SASH3, H2AZ1, EGLN2, ARHGAP30, RAF1, IST1, CRLF3, ATG12, YIPF4, ITGA7, ADD1, SP1, KDM4B, IL18R1, PSMD2, EML4, CLEC5A, CSF2RA, ALDOA, RBM25, RIPOR2, SLC15A4, CXCL8, ZNF200, TUT4, PPP1R12A, EIF3A, UBE2L6, COTL1, PECAM1, TLR1, MEGF9, RGS19, TGIF1, MYD88, NET1, CCRL2, FDPS, RAB3D, RREB1, FOXJ2, PARP8, B2M, PAPOLG, FOXN3, S100A8, CCND3, HMGB2, PSEN1, GPX1, SHKBP1, MAU2, SOS2, CLN3, ATP6V1C1, ARFIP1, JARID2, TPP2, BPTF, NLRP1, FES, WASHC4, CAPN7, IFNAR2, TMEM127, AP5B1, DDAH2, GNG10, NF1, SON, PAFAH1B1, CHST6, UBQLN1, GBE1, FBXL5, CERK, FURIN, ARPC2, RFFL, GBP1, AP1G1, SRSF2, PPM1D, PACSIN2, PPFIA1, UBE2G1, DUSP6, ALCAM, KAT8, TMEM184B, S100A4, MIDN, RNF141, DCAF5, HLA-DQA1, NECAP1, UPP1, TLR6, CPEB2, PDIA3, SLC16A3, CDC42SE2, PIK3CA, CHCHD2, PDCD6, LASP1, GAB2, RGS2, PTPRE, PGAM1, RAB11FIP1, CLEC7A, PIK3R5, KPNA4, FMNL1, ABHD2, ZNF281, TYMP, IWS1, JAK1, LONP2, LAMTOR1, PTGER4, HDAC1, CDH23, MPIG6B, ITGAX, SESN2, MT-CO2, FCGR2C, BCL10, TSG101, STRN4, WTAP, SP3, BRWD1, PRDM4, PHTF1, ENO1, IKZF1, SURF4, CSNK1A1, RPF1, ITM2B, SART3, TUBGCP2, TDP2, RHOG, HCAR3, DBF4, SNX14, PHKB, PXN, NIN, ERV3-1, ZYX, PDZD8, MORF4L1, SYNRG, EPAS1, NT5C2, SERINC1, CIAO2A, NUDT5, ELF1, MIER1, BCLAF1, KLF2, PSMD13, NUFIP2, RASSF3, SENP1, PARP14, LRRC4, PNPLA6, IFNAR1, ARPC1B, CHI3L1, AGPAT2, JMY, ZNF148, SENP7, COXFA4L3, CD14, SLC20A1, TYK2, MAP3K8, CTDSP2, TMIGD3, STXBP5, E2F3, IRAK2, ABCA1, ARMC8, ITGAM, TMUB2, PLAA, WIPF1, CDC42SE1, XRCC5, USF3, CSNK1D, NDEL1, CXCR4, TOB1, DDX5, MAFF, MLF2, MYO18A, ARF6, NOTCH2, SF3B1, KCNJ15, N4BP2L2, VPS26C, ARHGAP25, CREM, COPB1, FCGR2A, IRAG1, MKLN1, ASXL1, SULF2, PCNX4, EHD1, UBE2H, ST8SIA4, MARCHF7, ARRB2, ADGRE2, RAB7A, ST3GAL2, ASB6, TLN1, MGAM, PRR14L, MSL3, MGAT1, PTPN7, NADK, DRC7, HIPK1, PRKD2, GBP3, LNPEP, STK17A, GK, KREMEN1, RSAD2, AKAP10, KCNAB2, KMT2C, FAM133B, ELF2, ERN1, PPP1R15A, ITGAD, IMPA2, ECHDC3, FBXO11, SKIL, DEDD2, ATP6V0E1, GMFG, TAF1D, ARL5A, CREBBP, PPP2CA, KLF7, CCNG2, PPP6C, GPR84, PSMB8, ZNF746, TRIM38, H2AC6, SUPT5H, RBM8A, H6PD, KAT6A, AFF4, STX11, G0S2, HLA-B, ARHGEF40, SLC43A2, LBR, IQGAP1, ACAP2, ST20-MTHFS, METRNL, AGO1, ATP5PB, TMEM273, BIRC6, PDE3B, MKRN1, CYP27A1, EXOC8, ARRDC4, FNBP1, TMED10, MT-ATP6, FCGR3B, PPP1R15B, WNK1, UBXN2B, IFRD1, LAPTM5, STRN, SGTB, SEC61A2, STAT3, SMG5, TFG, ARHGAP18, FTH1, INPP5D, GDI1, RPN1, SHISA5, FRAT1, ABHD5, ATP2B1, ZRANB1, RNF11, PIK3CD, SLK, NBN, ACTB, NFXL1, SIAH1, MMADHC, LGALS3, DDX21, FAM53C, RMND5A, SCO2, TGFBR2, ZMYM2, RNF138, TNFAIP3, HAPSTR1, IRAK3, GNAQ, OGA, MED13, QSOX1, EZH1, RASSF5, ACTR2, SRA1, ADPGK, ACVR1B, ELMO2, GFOD2, LGALS8, TRMT1L, CNOT2, IFI16, KMT5B, TOM1, ARL8A, RNF10, TFDP1, KCMF1, ZNF24, CRISPLD2, FBXO30, EFHD2, SNX27, SEC14L1, BRD1, HERC1, MON2, LCORL, AMPD2, MINK1, GNB1, PLEK, PPP1CA, MAT2A, TPST1, PAIP2, NCR3LG1, OTUD5, BLOC1S4, GBP5, THEMIS2, SIGLEC9, CD163, WAC, STT3B, PAN3, FNIP1, FLOT2, SMCHD1, RAB8B, TIMP2, RAB22A, EIF4G2, TMCC3, KPNB1, AREG, ZNF117, TMEM71, KLHL24, PLIN5, PUM2, NEK9, GRPEL1, TPRG1L, SFPQ, CCL3L3, RHBDD2, ARRDC2, NUP50, ZDHHC7, OTULIN, RBM5, JDP2, PRKCB, CSF2RB, AFTPH, HPCAL1, LAMP2, S100A11, CNST, DNAJB6, IL18RAP, KLF10, GRK2, MAPK14, PHF12, ACSL3, DDX17, F11R, TNPO3, ARIH1, WDR37, USP32, OSTF1, ITGB2, CYTH4, RNF146, CBL, LRRK2, KMT2D, XPO6, NPL, PNRC2, GLRX, RNF139, MTMR4, CTBS, FRMD8, CYRIB, PIKFYVE, CR1, NKTR, DOCK8, HLA-C, RAB31, EXOC1, AKR1C3, DENND5A, PNISR, BMP6, CSF3R, OSER1, IGF1R, TPI1, YY1, UBN1, MLX, ZNF333, KDM2A, GTPBP1, SLC71A1, MINDY2, LAT2, TBC1D30, LILRB3, CELF2, PLIN4, MBNL1, LCP1, XRN2, PDE4B, KPNA1, UBE2W, MAN2A2, IK, NFKBIA, KHDRBS1, MACROH2A1, UBE2L3, CSK, GZF1, P2RX1, CSNK1G2, HDLBP, HLA-DRA, NIBAN1, PI3, MEF2C, CLK1, KRT13, KLHL15, EXTL3, ZFP91, GSN, ARF4, RPS6KA1, CCL4, PPP4R1, CALM2, FAM91A1, IDI1, DYNC1H1, GNA13, DPYD, MEF2A, INTU, PIK3AP1, ERI1, IL1RAP, FHL3, TGOLN2, RICTOR, TOR1AIP2, SELL, SPART, LRRFIP1, PHF1, ATG2A, MSRB1, CYTH1, SRPRA, COPG1, MYO9B, MBP, C5AR1, RASGEF1B, KMT2E, LRRC25, RAB5B, TXNIP, GLTP, HLA-DPB1, PPP4R3B, VSIR, TMPRSS11B, KLF9, DYNLT1, OSBP, NQO2, KANSL3, MECP2, NINJ1, C16orf54, ZNF33A, ARID3B, RALGAPA2, TSC22D2, STX3, SERP1, MT-CO3, PPP6R1, ATP6V1B2, HIF1A, PPP1R3D, MMP25, RESF1, TSC22D3, RBM22, HMOX1, KPNA6, SOD2, UBR5, MARCHF6, OAZ1, CLIC1, SLC31A2, CASP8, NR4A3, THBD, CDC50A, NAMPT, APC, PLPPR2, SETD5, TMEM184C, KLF3, CPD, PDPK1, DNM2, LITAF, C1orf162, TNNT3, FAM193B, AKIRIN2, CDKN1B, CD53, MBD4, PPIF, CDKN2D, FGD3, RTN4, ADIPOR2, WDR1, RYBP, HARS2, TMC8, ANTXR2, NFKB1, FCHSD1, SNRK, SRSF9, SMAP2, ITGB1, GLB1, NFKBID, ATG13, ZBTB18, ARRDC3, MID1IP1, TMEM120A, PRDM8, SLC71A2, TMBIM1, DDX3X, RIN3, CCNDBP1, NLRP3, NLRP6, IFI6, CARD19, MTHFS, EHBP1L1, NACC2, ERBIN, GRK6, GPAT4, ASL, KLF13, CD36, RGS18, DNAJB12, IL17RA, ARHGAP45, AP3D1, PARP4, NSUN7, LSM14A, ACTN1, H2AZ2, CXCL16, OLAH, SDF4, RABEP1, LRG1, ATP6V1A, BAZ2A, ATP11A, VPS9D1, RNF144B, HSD17B11, BEST1, SORL1, ORAI1, MNDA, CYSTM1, MICU2, DBNL, EIF4A1, GIT2, ACAA1, RNF103, IL13RA1, ZFP36L2, RPL17-C18orf32, RASSF2, CYFIP2, KIF27

Column: jciinsight-6-152288-s099.xlsx-mac_-_COVID_vs_healthy-Supplemental_File_3_Cell_Subtypes_All_Donors
Caption: Supplemental data set 3
Genes (1378): WAS, MX2, SEMA3C, ACBD6, PURB, DDX3X, PABPC4, MS4A4A, WASHC4, PSMD2, CD48, SAMD4A, NFKB2, KLF4, HNRNPM, GNA15, RPL11, SPATA13, PITPNM1, NEXN, MEF2D, RPLP0, EML3, HERC6, H2AZ2, AKNA, VPS13D, SNX22, RPL9, FGL2, JMJD1C, TUT4, ITGAV, AOAH, MAP4K1, HECA, SIGLEC1, CXCR4, TMEM106A, JAK1, DNM2, PCBP1, ARHGAP9, PAQR3, RNF167, TBC1D2B, UHMK1, KMT2C, LYST, PTPN1, NCOA4, RPL27A, UBAC1, HSPA6, MTDH, TNFSF12-TNFSF13, RIN2, RPS13, ACOT9, IER5L, YJU2, PRUNE1, ADNP2, H3-3A, NUP98, MT-ATP6, UBXN6, RYBP, EIF2AK3, SLC12A6, AREG, ENDOD1, SNRK, SLC25A40, BCL3, RPL14, DNAJB1, DDX3Y, PPM1K, DNTTIP2, SPATA21, CHD1, SPP1, STAT3, GBGT1, USP34, GIT2, PTPRE, SEC13, GPR35, TUBB4B, SBNO2, BRIP1, ATF4, IRAG2, GMIP, LCP1, PGK1, C3AR1, LIPA, EEIG2, FCGR2B, REL, TPD52L2, PARL, IL6R, AHR, EFHD2, IQSEC1, SLC24A4, RCOR1, DOT1L, ZNF24, ZNF292, CFAP20, KLF10, RPL21, RPS27A, NR1H3, UBA1, HLA-DPA1, CHML, CD180, SNAPC1, TRAPPC4, LDHA, RPL32, MID1IP1, PDCD4, EIF4A3, IMPDH1, ADCK5, SCLT1, MEX3B, CYBB, HIVEP3, IFIT5, CHMP1B, RPL8, PIK3R5, RLF, MFN2, TRIM39, PPP2R2D, ANKRD44, ST3GAL5, RP2, MT-ND5, MRPL23, RUNX1, BCL7B, PLAUR, SARAF, EEF1B2, UBE2R2, DCAF1, TBC1D8, FTH1, HELZ2, EREG, HSPBP1, SH3BP2, CNP, IKZF1, RPL17-C18orf32, SRGN, RNMT, TRMT1L, PPFIA1, SYN1, PLEKHA3, CNOT6L, CXCL11, RPL41, NAP1L1, NOP53, MERTK, ZFP36L2, MS4A7, MS4A6A, IRF8, SCD, AMPD2, PILRA, TMEM154, ECE1, EIF2AK2, ILF2, HRH2, VDR, ID2, ARPC4, MAP4K4, COX10, CD53, RASA3, TAX1BP1, APOL2, EPSTI1, C1QA, ATP6V0B, RPS3, SRRM2, RSRP1, RAP1A, RPS20, CDK19, HLA-DRB5, NAF1, TOP1, PQBP1, SERTAD1, HMGB1, VOPP1, CTSL, SLC43A3, THAP12, TMSB4X, RNF213, RASD1, FAM20A, EMILIN2, POLR1F, SNRNP70, ZNF263, IER5, CD82, BMP2K, ATP5F1E, DDX18, MTCH1, SLC11A1, DDX60, LYZ, CD80, RGCC, PICALM, RASSF2, SNN, HEG1, TKT, TRIO, USP8, DDX21, NOLC1, STK24, RPL12, ITPRIP, TPM4, SSH2, AKAP9, HACD3, S100A4, RPL34, PRPF38B, CHD2, DNAJC25-GNG10, CLEC4A, ANKHD1, LY6K, USP7, PFN1, MYO18A, MED13L, WTAP, CD274, TSC22D2, WDR1, LPCAT1, AKAP8L, NAIP, LAPTM5, IRAK2, IL1RN, RNF130, TMEM170B, APOL1, SLC7A7, EIF3L, CEBPB, SHTN1, CGAS, ZFP36L1, HLA-DMA, ATF6B, ARPC2, RPL10A, SPPL3, JOSD1, ENSA, GIMAP7, RNF149, IL6ST, FMNL3, LATS2, ADD1, IFIT2, LILRA1, CD52, HNRNPF, AAMP, DHX9, SAMD9L, TXNDC11, DOCK2, NSUN2, SPAG9, ANXA4, HNRNPDL, NBEAL2, CKLF, DESI1, EXOC3, MTHFS, EEF1G, TNRC6B, PRDX3, IFI44, PEX5, BLOC1S6, ETV3, C1QC, ELMO2, NAB1, TRAP1, SF1, DHX36, IQGAP1, POLR2E, VSIR, RPS18, RPS21, PABPN1, RPL5, MKRN1, CORO7-PAM16, ATP2B1, RPL26, PTPRC, LY6E, STX11, IDO1, RPL27, RGL1, UBE4A, USP20, ANKRD10, IFFO1, TOR3A, OAS3, RPS28, WDR37, SPSB2, CCL8, LCP2, RAP1GAP2, TACC3, RPS23, RPS4Y1, TREM2, RPL31, FTSJ3, ADGRE2, SLC7A5, SEMA6B, TMEM273, CFP, MLLT1, RPL13A, RBM39, IFIT1, CDC42, DPP9, POM121C, ETV6, CEP350, DPP8, ATP13A3, RIC1, TNFSF14, LIPN, MT-ND2, TIAL1, FES, UBALD2, MAN1A2, AIF1, CCL18, GOLGB1, EIF3E, FAM168B, APOBR, STX6, SERPINA1, N4BP1, KIAA0040, MT-ATP8, NDRG1, ZMIZ2, CIAO1, HESX1, ACTG1, BEST1, CENATAC, SCAF11, PPP1R10, RIPK2, EPOR, GLTP, POC1B, PDIA6, SLC20A2, ARPC3, DYNLL1, PPT1, PRKAR2A, CMPK2, RPS15, ZNF92, DENND1C, SDCBP, VASP, BRPF3, CSF3R, NCOA3, TBXAS1, LSM14A, CLU, SLC46A2, FKBP8, HLA-DPB1, NR4A2, TLE3, PHB2, ANKRD11, YBX3, TOR4A, MITF, ICOSLG, EEF1A1, ROCK1, ELOB, ZDHHC7, ILF3, APLP2, HIF1A, MYO1F, UBXN1, SEPTIN7, MEF2A, OAZ2, KBTBD11, GPR183, TCN2, JMJD6, SYK, B3GNT5, IFI6, RBPJ, SUSD6, SOCS4, ENO1, ARL4C, CLIC1, HLA-DQB1, NEK6, PSMB9, MLLT6, TIMP1, EIF1, ARHGAP4, KIAA0513, DGAT2, IER3, RACK1, SH3BP5, OAZ1, FCER1G, FCN1, AKAP13, UBE2D3, GLA, TLR2, ITGA4, LAMTOR4, PRMT2, ARRDC2, UBA52, EIF4B, ITM2B, EAF1, HDGF, RABGEF1, DEF8, SF3A3, RANBP2, SSH1, ACTN1, HSPA1A, ARB2A, SLC25A37, TFE3, H1-4, ALPK2, LTA4H, MT-ND4L, PPHLN1, LGMN, KDM4B, RPL3, ICAM4, SLC43A2, RPS15A, CSDE1, ASGR1, RUNX3, MTHFR, LAT2, EHBP1L1, BTG1, RNASET2, NOC3L, PAIP2, IKBKB, ENG, LPGAT1, SRSF5, SMARCC2, ARIH1, PLTP, SERPINB9, ZMIZ1, MAP3K20, PNPLA8, CSNK1G2, MYOF, NPC2, JARID2, CLEC10A, PLXNB2, ERGIC1, PINK1, TWF1, PTAFR, TNIP3, ERN1, MBNL1, UBXN11, TRIP6, FHOD1, C2, MT2A, GRK2, DHX58, TMC8, ARHGAP45, TOMM40L, PKM, RPL29, BTF3, PGRMC1, RREB1, TMEM134, EIF4A1, STK10, CXCL10, PSAP, TMSB10, NUFIP2, CPSF6, BANP, CERK, IFITM1, RRP7A, BASP1, NRARP, BAZ1A, LST1, ARPIN, NOTCH1, BCL2A1, DENND5A, PFKP, SEC14L1, NCOR2, ZFP91, RHOG, PIP4K2A, PPP1R15A, TAGLN2, STIMATE, DIDO1, ITGB2, PMEPA1, IL13RA1, MT-CO1, ADIPOR1, THBS1, GPNMB, CD83, CEP170, SYAP1, PLAU, NEURL1, APOL3, MPEG1, NLRP1, ICAM3, FOSL2, H2AZ1, GPX1, QSOX1, CDC42SE2, LRP1, POM121, ISG15, TRIM22, MAPKAP1, CD44, SUCO, KLHL21, SEC24A, GAPT, TRIM25, CMKLR1, SLC6A6, CMIP, CD86, OXA1L, ATP13A2, MT-CYB, ZC3H7A, ARID5A, HP1BP3, NID1, ISG20, NKTR, RNF141, SRC, ENC1, IRF1, RPL17, SNRPB, DNAJC5, ZBTB1, RPL35, NAPSA, TNFSF13, FAM107B, GPRIN3, SH3KBP1, PPP1CB, EIF3F, ELK3, TOMM7, RGS14, GALC, GBP3, PRLR, LEMD2, ICAM2, EXOSC6, RRAD, CSF2RA, NPL, ALOX5, USP3, RPS24, MAFK, C1QB, DGKD, PBX2, KDM6B, TNFRSF14, RSAD2, GNB2, DSE, PCNX1, NFKBID, RBBP6, CALR, ARID5B, ARRB2, AFAP1, ETF1, EDEM1, BOD1L1, APOBEC3A, CD300LB, TFEB, PNPT1, HBEGF, RPS6, HNRNPA0, SNAI1, POLD3, RPUSD1, IER2, TAOK3, ITSN2, SMARCA4, MRE11, ALDOA, SULF2, FOSB, ATP11A, SRSF2, GK, BAZ2B, PECAM1, CHD3, SRSF3, LRG1, ICAM1, HCAR2, ITPRIPL2, USE1, IRF2BP2, HCLS1, RPS10-NUDT3, PID1, CITED2, RPLP1, DDIT4, AIDA, CCND2, PKN1, GADD45B, REXO1, HSDL2, B2M, TRIR, RPS12, BZW1, AGAP3, IFI35, CIDEB, SPTLC2, RPS7, RPLP2, SIPA1, FGR, RASA4, CLMN, PCBP2, ASH1L, TSC22D3, PRCP, GNAS, ARHGDIB, IL27, CXCL3, SMG1, ETS2, OPTN, MKKS, VMO1, CHST15, FTL, CXCL8, USP22, ARAP1, LY75-CD302, MAFF, BMF, RPL19, CD4, HERC5, CIRBP, MT-CO3, SLFN5, SAMSN1, JUNB, OLR1, SENP6, ESRRA, RNASEK, EMP1, YY1, PRAM1, STK11IP, ZC3H12A, ERBIN, ZNF326, FPR1, AKAP17A, CORO2A, OS9, XAF1, CCL4L2, LONRF3, RPL24, UBL3, CREBBP, GATAD2A, RGS19, HLA-DRA, NAMPT, IDS, REV3L, CD276, RPL36, ATF3, PSMA4, WDR26, SAMD8, COTL1, TRAF3, KCTD12, CBX4, ERAP2, LHPP, SOD2, SERPING1, PTMA, SLC25A6, CSPP1, RPL18A, SELL, MARCKSL1, COXFA4, ARGLU1, SERPINB8, SFPQ, GNA13, APPBP2, PIKFYVE, PREX1, RPS3A, ATP1A1, MAP3K3, ZNF37A, ACOD1, NIPBL, YPEL5, ATP5PB, ABCE1, DPEP2, TRABD, TAOK2, PTEN, MIS18BP1, COMMD6, FLI1, DAPK1, SLC35B2, CTDSP1, OTUD1, ZFP36, PRKACA, HNRNPA2B1, JMY, RPS17, AGTPBP1, GART, MT-ND4, ZBP1, ZNF710, DDX46, HAPSTR1, OAS2, RPL38, NR4A1, UPP1, LILRB2, STRAP, TBC1D2, ARL4A, RPL22, CXCL2, FN1, KLF6, GRB2, SLC25A3, SORL1, RPL6, RPL30, GLIPR1, DZANK1, RPS8, LSMEM1, XRCC6, NUCLEOLIN, VASH1, CYRIA, CPNE1, OGT, MYO1E, SESTD1, FAM53C, ACKR3, GABARAPL1, RPL35A, SAMD9, SLC39A8, UBAP1, SPEN, NOTCH2, KDM7A, EIF3H, PDE4B, IFIH1, VCAN, CDC37, ABI3, ZNF791, EEF1D, GOT1, RPL18, WDR33, CPPED1, HNRNPUL1, CXCL9, CD74, TSC2, TPT1, IFT20, DNASE1L1, ASPSCR1, MYO9B, TMEM70, ZSWIM6, CD300A, CHMP2B, GNB1, SAT1, CSRNP1, MARCHF2, PER1, RARA, EWSR1, KMT2E, IRS2, TAF5, SELENOI, DSC2, ATP6AP2, YWHAZ, CDK9, HSH2D, CAMK2G, TNFRSF10D, SP110, SDS, ATG16L2, FOS, PPTC7, CD37, KCTD20, IFI44L, RASSF3, OAS1, DGKZ, TRIP10, SNIP1, RPS6KA1, ERLIN2, SNRPA1, DUSP1, MAP2K7, RBBP4, ARL6IP4, HMOX1, LAPTM4A, RXRB, TET2, MAFB, MRFAP1, SCARB2, IFITM3, IRAK3, XRN1, SF3B1, C2CD2L, TRA2B, RASSF5, ANKRD12, HCK, WBP1L, IFI27, CASS4, LUC7L3, PPM1F, ATP6V1B2, PTPN18, GBP1, LSP1, ID1, KDM2A, JAML, HIPK3, SLC2A3, NUDT22, TMEM88, TNIP1, SF3B6, CBX6, KCTD5, SEPSECS, AKIRIN1, RNASE1, CYLD, RBM3, NUDCD1, TUFM, SLC25A5, CSGALNACT2, XIAP, NT5C3A, MBP, CNN2, TMEM209, MIDN, RPL23, EHD1, CHMP4B, PSPC1, ATP6V0D1, RPL15, SSR1, NACA, MEPCE, OASL, RNF166, BORCS7, SKI, S1PR3, CCL2, TNFRSF12A, FOXO3, RPS16, HSPA14, EIF4E, PLCB2, STARD3NL, LMTK2, MPHOSPH9, DUSP2, USF2, RPL4, USP18, NDUFB10, TES, UBC, SMCO4, VEGFA, G3BP2, ANXA2, RILPL2, RAB24, CHCHD2, NAGA, ACTR2, MAPKAPK2, DAZAP2, POLD4, RAD21, FCAR, DENND3, IGF2BP3, STK17B, SGSH, RNASE2, RAVER2, FCGR2A, GADD45G, PHACTR1, SGK1, RAB20, SASH3, SEPTIN9, PLB1, WDR45B, GPCPD1, HNRNPH1, TRIM8, YTHDF3, SKIL, HLA-C, TGOLN2, RBM26, PNP, AMZ2, BLZF1, P2RY8, GMFG, ZBTB4, SIRAL2, EEF2, GNA12, C19orf38, ARC, KMT2D, BCL2L2-PABPN1, RCSD1, PXN, EGR3, RB1CC1, CYBA, HNRNPA1, RIPK1, GTF3A, PELI2, RAC1, PRDM8, LGALS3BP, RPL36A, CLEC4E, ZFAND5, REST, VAT1, ARFGEF1, BRD2, GAPDH, CNOT10, RPL13, STK35, IFT52, RGS2, ZNF304, AKAP8, HLA-DRB1, PCF11, MAP3K2, LRRK2, POLM, TM9SF3, SLC7A8, TNFRSF1B, PRKCB, ALDH2, GABARAP, MOAP1, YPEL3, MARCHF6, NEDD9, ZCCHC8, PABPC1, TUT7, CIMIP2A, IRAK1, DOK3, PARP9, CDH23, AMD1, MYLIP, PEA15, PPP6R3, SPINT2, DAP, AGO1, ITPR2, DDX5, CFL1, CD55, SPHK1, PTGER2, FYN, RPL28, INPP5D, PLEKHB2, INAFM2, ARHGAP26, AQP9, CD1D, ZCCHC24, EXOC6, RPL10, PAXIP1, KPNA4, CD163, HEXIM1, UPK3BL1, TUBGCP2, CPVL, MAFG, ACOT13, RALGDS, MYH9, IFIT3, YBX1, PARP14, RPS27, FMNL2, FBXL20, APOC1, RIGI, SIGLEC10, SOCS3, RPS2, HNRNPK, CORO1B, SEC62, AIFM2, HCAR3, LGALS2, MGLL, SLC36A4, GNAI2, SCRN2, ARHGAP35, NLRP12, HCFC2, SEC16A, CD14, HLA-DQA1, SUPT5H, CCL13, COX4I1, CTSB, CORO1A, RALA, NDUFA2, NUFIP1, SLC38A2, BHLHE40, ZNF516, ELL, BNIP3L, SLC45A4, ACTN4, CIB1, IRF7, CTSD, MTMR10, LACTB, PTP4A2, SMAD7, ANKLE2, BRK1, GOLGA7, CDKN1A, NIN, TRIQK, ARHGAP31, TNRC18, HGS, VAMP5, MARCO, MSR1, SLC12A7, RUNX2, MRNIP, TMT1B, RELT, IFNGR1, RIN3, LMBRD1, MT-CO2, RPS14, FOXN3, ZYX, HLA-DOA, HNRNPA3, FYB1, CACNA2D3, PPIF, ST20-MTHFS, ADAM8, NSMAF, JUND, NCF1, FCER1A, EIF4H, C5AR1, CD38, TSC22D4, HLA-B, SETD2, SBNO1, LIMS1, WAC, SRSF6, ARHGEF1, PML, CDC42EP3, MED29, CSNK1D, COQ2, MEF2C, NUDT3, MX1, RPAIN, TMEM248, CD302, ZFAND3, RPL37A, RPS4X, PLA2G15, TRIB1, ARF4, GATAD2B, CLEC7A, MAP2K1, IVNS1ABP, BPTF, RPS5, GSTP1, ZCCHC2, PSME1, DERL1, CYRIB, MAN2B1, CD93, SHOC2, HLA-DMB, PFDN5, GNG10, SERP1, MAP2K3, PLA2G7, RPS9, KIFC3, PNRC1, USP16, ANAPC5, SEMA4A, CLK1, RPS19, RPS25, HLA-E, ACIN1, PDLIM7, ADM, SLC2A14, MAP1LC3B, KLF13, TGFB1, TBC1D15, ATP10A, MIDEAS, SVIL, TNK2, SLC25A33, QKI, HSPA2, LYPLA1, NRG1, DDX17, EP300, COXFA4L3, WDFY1, TESC, PPP1R3B, RPS11, STOM, UBE2J1, TPCN1, KDM3A, PHC2, CPEB4, MAN2A2, HFE, TNFSF10, ARL5A, CALM1, RNF145, INTS6, ARL4D, TAB2, PHF20L1, CTSS, MAPRE1, KLHL9, WDFY3, TNFRSF10B, MCL1, CSF1R, ITGAX, SLC12A9, PPP4R3B, PLK3, EPB41L3, JUN, GIGYF1, MMP12, MT-ND1, LHFPL2

Column: jciinsight-6-152288-s099.xlsx-mac_-_COVID_vs_healthy-Unnamed_5
Caption: Supplemental data set 3
Genes (234): TRIM22, IER3, TRAFD1, TNFAIP6, CD38, IL1RN, ANKRD22, KCNJ2, STRAP, CD9, ARHGDIB, LHFPL2, ACOD1, WAC, IDS, RGS19, LSP1, GNA15, BLZF1, IFIT5, DCAF5, ABHD2, DTX3L, IFI27, IFIT2, APOL6, SLC12A6, ISG20, CPEB4, PECAM1, SLC46A2, ADAR, DHX58, HP1BP3, CALM1, LAMTOR1, CALHM6, TGOLN2, PFKP, PPM1K, RIGI, OASL, GCH1, FOSB, RNF166, SORL1, GBP5, APOBEC3A, COTL1, GDAP2, CPPED1, NCF1, TPM4, AKAP8, HERC5, TPT1, IRAK3, NEMF, FOS, ARRDC2, GADD45G, VCAN, CMPK2, IFITM1, AGTPBP1, ATF5, PRKAR2A, ARHGAP45, GBP2, MT2A, GIT2, CHMP7, TRABD, RPL10, LIN7C, CLEC7A, CCL4, TAP1, GLS, MPEG1, SLC25A6, MYOF, NCOA7, MT-ND1, MT-CO1, SH3KBP1, RTCB, PPM1F, TMBIM4, NDUFA2, RNF213, IFITM3, RSAD2, CCL8, HEG1, ID2, JMJD6, SLC38A2, PREX1, IFI6, IRF2BP2, BOD1L1, CD81, TPCN1, SLFN5, CXCL11, ABCE1, DYNLT1, RIN2, SP110, FFAR2, OAS1, ZNFX1, EMP1, NEXN, IFIH1, MBNL2, RIPK1, LMNB1, WARS1, OAS2, BRD2, IFIT1, CD84, TMC8, TMEM170B, TUBGCP2, SELL, NMI, PSME2, IFI44L, SLC12A9, RASSF2, PLEK, CD274, DAZAP2, MX1, ACSL1, EXOC3, MAP2K1, IDO1, MAP3K3, SSB, MAN2A2, DPEP2, TNFRSF10B, ARAP1, ISG15, GBP3, N4BP1, SAMD9, JUN, SPART, AMPD2, RBCK1, NT5C3A, XAF1, CNBP, PRCP, IRF2, IER2, RGS2, MX2, RGL1, EEF2, ZFP91, APOL2, JAML, PPP4R3B, TRIM21, SEPSECS, SERPING1, CXCL10, GBP4, LAPTM5, APOL3, IRF7, GBP1, NIN, CLMN, IFIT3, HLA-DQB1, TNFAIP8, MT-ND2, MT-ND5, ARL5A, HNRNPDL, AGO1, OAS3, ASAH1, MOCS2, BHLHE40, FOXO3, PSMA4, OPTN, LAP3, CPNE1, CHPF2, PSMB9, RASGEF1B, NDUFB10, RPL4, MT-ATP6, MT-ND4, GNG5, SAMD9L, CERK, VAMP5, CCL2, HNRNPM, IMPDH1, RPAIN, SPEN, STAT1, IFI44, MARCKS, USP18, SLAMF7, RPL15, HNRNPA1, C5AR1, CTSL, PPA1, ETV7, TNFSF10, DEF8, EPSTI1, CYBB, PARP14, PTP4A2, STK11IP, CEP164, NR4A2, HELZ2
